Paper: PMC11209688
Source: Rummagene, which extracts columns of genes from supplementary tables. Genes are given as human symbols even where the study used another organism, and not in the table's order.

Column: ao3c10313.nxml-Table_1-primers_sequence_5_-3
Genes (15): MMP13, IL13, PTPN1, ACTB, MMP3, ACAN, ABL1, CDKN2A, CDKN1A, COL2A1, IL1B, IL6, MAP2K1, IL1A, CXCL8

Column: ao3c10313_si_001.pdf-0-gene_name
Genes (42): ABHD4, ACTR3B, ACSS1, ACSL1, ACSL5, ABCC5, ACSF2, ABHD10, ABHD17C, ABCA4, ADAM17, ACBD4, AASDH, ABCG4, ABLIM2, ADAM19, ACOD1, ABCB9, ACACB, ABI1, ACE, ACCS, ACKR3, ABCA5, AATF, ACSL3, ABCA1, ACTR5, LMTK1, AADAT, ACTR3C, ABHD8, ABI3, ACP6, ABHD15, ABL1, ABCA10, ACSL4, ACOT9, ACAP3, ACAT2, ACOT11

Column: ao3c10313_si_001.pdf-1-ADAMTS15
Genes (43): AGAP6, AKIRIN1, ADGRG1, AKR1D1, AHNAK2, AKR1C3, ADAMTS5, AFF1, AGTR1, ADORA2A, AKR1B1, ADCK1, AEN, ADAR, ADARB1, AKR1C4, ADCY9, ADRB2, AKAP1, ADTRP, AIFM2, AIRE, ADHFE1, AJUBA, AHRR, AKNA, AK3, AK4, AKAP12, AKR1C2, AKAP6, ADH1B, ADCY7, AGPAT4, AGO2, AKR1C1, AGBL3, AGRN, ADRM1, AKAP5, ADRA2A, AGFG1, ADM

Column: ao3c10313_si_001.pdf-2-AKT3
Genes (43): APOL2, AQP9, ALOX15B, ALG2, APOL3, ANKRD44, ANKRD13B, ALG6, ALOX15, APPL2, ANKH, AMPH, AMT, APOL4, AMIGO2, ANKRD1, ANKRD35, ANKMY1, AMPD3, APELA, ANKAR, ALDH3A2, ANKRD34A, ANP32A, ANKRD2, ANK3, ALDH5A1, AQP7, ANKS6, ANKRD55, ANKEF1, AMOT, ANKRD60, ANKMY2, ALX4, ANXA8L1, APOO, ANKRD12, ANGPTL2, APC, ANKRD31, APOLD1, ANPEP

Column: ao3c10313_si_001.pdf-3-ARAP2
Genes (43): ARRDC4, ASCL2, ART4, ARV1, ARID4B, ATG101, ARHGAP32, ATF7IP, ATF6B, ARHGEF4, ARHGEF2, ARMC2, ARPC2, ARHGAP18, BMAL2, ARPC5L, ARHGAP44, ARHGEF9, ARL5B, ARSJ, ARHGAP35, ARL8A, ASB13, ARL4D, ARHGAP26, ARHGAP11A, ARVCF, ARL4C, ASB5, ARF6, AREG, ARHGEF17, ARFGAP3, ARID3B, ASAP2, ARHGAP31, ARHGEF37, ARMC7, ARHGAP23, ASTN2, ARHGEF3, ASTE1, ARF1

Column: ao3c10313_si_001.pdf-4-ATG4C
Genes (43): B4GAT1, ATP8A2, B3GALT5, BAIAP2L1, B3GNT2, AVIL, BCL2, BACH1, ATP2B1, BAMBI, ATP7B, BBS9, BCKDHB, ATP10D, ATP9A, B3GNT8, ATOH8, BCL2L2, BCAR3, BCAN, ATP13A2, AXIN2, BCL2L11, AVPI1, AXIN1, BCL9, ATP10B, B4GALNT2, B4GALT4, ATP11C, BCL2A1, B3GALNT2, ATP13A3, ATP8B1, B3GNT5, ATXN7L1, B3GALT2, ATP8B3, ATG7, ATP8B4, BAG2, ATL2, BARX2

Column: ao3c10313_si_001.pdf-5-BDH1
Genes (43): C11orf86, BTN2A2, C10orf105, BIVM, BTBD16, BMP4, BMF, BTN3A3, BOC, BEND5, BTG1, C11orf96, BEGAIN, BTAF1, BICC1, BDKRB1, BRWD3, BMPR1B, BHLHE22, BIRC2, BMP6, BRINP1, BRIP1, BMPR1A, BIRC7, BLOC1S6, BPGM, BSDC1, BHLHE41, BST2, BTN3A1, BNC2, BFSP1, BNIP3, BIRC3, BMP2, BTBD3, BTN2A1, BORCS5, C11orf21, GPRASP3, BTG2, BTG3

Column: ao3c10313_si_001.pdf-6-C12orf50
Genes (43): CACNA1B, C3orf18, C5orf46, C8orf48, CIMIP5, C6orf62, C22orf31, C1QTNF7, C17orf58, DORIP1, C21orf58, C1QTNF1, CAB39L, C6orf141, C20orf96, C1orf198, C1orf87, C2orf66, CALM1, C2CD4B, CACHD1, C1GALT1, CALHM3, C8orf89, CAMK2B, CFAP418, C14orf93, CACNB4, C1QL4, C17orf75, C5orf63, C4orf51, C3orf52, C6orf132, C12orf76, C3AR1, C3, COXFA4L3, CACNA1E, C2CD4A, C8orf88, C8G, CAMK1G

Column: ao3c10313_si_001.pdf-7-CAMK2D
Genes (43): CAPRIN2, CCBE1, ZNG1E, CAMK2G, LRTM3, CFAP263, CAV1, CASP6, CBR4, CARNS1, CASP4, CBR3, CBX6, CC2D2A, CBX7, CCDC170, CBLB, CAND2, CCDC171, CCDC15, CARD10, CARD9, CAMKMT, CATSPER3, CAPS, CCDC50, CCDC191, CASZ1, CCDC110, CC2D1A, CASP3, DNAAF19, CARD8, CCDC30, CCDC117, CCDC190, CASP7, CCDC102A, CAMKK1, CCDC136, CARF, CATSPER1, CAPN14

Column: ao3c10313_si_001.pdf-8-CCDC59
Genes (43): CCL3, CD38, CCR7, CCDC82, CD79B, CD226, CCDC89, CDC42EP2, CCKAR, CD80, CD82, CCL19, CCDC88B, CCDC85A, CCNL1, CCL20, CCNJ, CD83, CCDC85B, CCDC85C, CDC20B, CD55, CCL2, CDC42EP1, CD274, CCL22, CD300E, CD44, CCL5, CDC14B, CD200, CD40, CDC37, CCDC93, CD248, CCDC6, CCL1, CCL8, CCDC8, CD70, CCL7, CDC37L1, CCL4

Column: ao3c10313_si_001.pdf-9-CDC42EP3
Genes (43): CDNF, CEP78, CEBPD, CEP85L, CFAP69, CDH26, CHCHD10, CFAP58, CDV3, CFB, CHRM4, CFAP99, CERS5, CDON, CGNL1, CDRT4, CFAP36, CENPP, CERS1, CDK6, CEP68, CHD1, CDK20, CDC42SE1, CHMP1B, CEBPB, CHMP5, CEP250, CH25H, CHMP4B, CELF1, CEP41, CDHR3, CFAP44, CDC42SE2, CDKN2C, CDH23, CHIC2, CDKL4, CFAP54, CDC7, CEP126, CFLAR

Column: ao3c10313_si_001.pdf-10-CHST1
Genes (43): CNNM2, CNNM4, CITED1, CLIC5, CMTM7, CNTN1, CHST10, CHST15, CNOT9, CNOT8, CLEC18C, CNTFR, COBLL1, CLIP2, CLINT1, CHST6, CLCN2, CKLF, CLDN34, CLIC2, CLDN1, CLCN1, CHST7, CMPK2, CMKLR1, CLCNKA, CHST2, CLCF1, CITED4, CMTM1, CNN2, CLEC2D, CMBL, CISH, CLHC1, CLEC4E, CNDP2, CLK3, CLVS2, CMTM8, CLIC6, CITED2, CISD3

Column: ao3c10313_si_001.pdf-11-COL28A1
Genes (43): CTH, COQ10B, CPT1C, COMMD3, CSN1S1, CTDSPL, CSAD, CPXM1, COL7A1, CPEB2, CPNE4, CROT, CORO2B, CPEB1, CTDP1, CTHRC1, CSF2, CPNE8, CREB5, CSF1, CRTAC1, CPT1A, CREB3L2, CRYGN, CRYAB, COMMD9, COX15, CPLX4, CSF3, CSGALNACT1, CSRNP2, CPED1, CPPED1, CPA4, CSRNP1, CSMD2, COQ3, CPNE5, CROCC2, CREM, CRTAM, CRY1, CRISPLD2

Column: ao3c10313_si_001.pdf-12-CTNNAL1
Genes (43): CTPS2, DAAM1, CTXN1, CYP3A4, CYP2R1, CYP27C1, DAZL, CXCL2, CX3CL1, CXCL10, DACT3, CXCL6, CUX1, CXXC5, DBP, CYP19A1, DBNDD1, CYP4F22, CTSS, CYP51A1, DBN1, DAPP1, CXCL12, CXCL16, D2HGDH, CYP27B1, CXCL5, DAAM2, DBI, CYLD, CXorf65, CYB5R2, CYP7A1, CYTH3, CYCS, CYP39A1, CXCR4, CYP46A1, CXCL8, CYP7B1, CYP3A5, CXCL3, CUBN

Column: ao3c10313_si_001.pdf-13-DBT
Genes (43): DGKH, DDX24, DGKG, DENND1B, DGKB, DGKE, DGKI, DCBLD2, DENND5B, DLEC1, DCLK2, DDC, DIAPH2, DDB2, DDIT4, DCSTAMP, DDAH1, DEPDC4, DEPTOR, DCLRE1A, DLC1, DIS3L, DENND5A, DCLK3, DHRS13, DKK2, DENND1C, DLG3, DKK4, DENND3, DLGAP3, DDX21, DIP2C, DCUN1D5, DDX60, DHH, RIGI, DERL2, DENND4A, DCP1A, DDX10, DIRAS1, DDX60L

Column: ao3c10313_si_001.pdf-14-DLL3
Genes (42): DSE, DMD, DNAI1, DTNA, DNAH14, DMGDH, DOK7, DSCC1, DRD1, DLX5, DNMT3B, DLL4, DOK1, DOT1L, DNPEP, DNAJC22, DPH5, DNAJA1, DNALI1, DNAJB11, DNAJC25, DRD2, DMXL2, DOCK3, DNAJC1, DPM1, DNAH6, DNAJB5, DOK5, DNAH7, DNAJC6, DOCK11, DRAM1, DNM3, DPH1, DNAJB9, DRAXIN, DRGX, DNAJC3, DNAJB6, DOK3, DMRTA1

Column: ao3c10313_si_001.pdf-15-DTNBP1
Genes (43): EGR4, EIF2AK3, EFHC2, EFCAB3, ECHDC2, EBF1, DUSP1, DUSP4, EDNRB, DYRK3, DUSP8, EFNB2, EEPD1, DUSP10, EDF1, EGLN3, EIF1, EIF1B, EEF2K, ECSCR, DUSP19, EBF3, EBLN1, EFNA5, DZIP1L, EBI3, EHD1, DZIP3, EGR3, EAF1, DYNLT3, EHD3, EDA2R, EHF, EDA, DTX2, EGLN1, ECH1, DUSP5, DTX3L, EHHADH, EFHC1, EFCAB7

Column: ao3c10313_si_001.pdf-16-EIF3K
Genes (43): ERCC2, EPGN, ENC1, ELF3, ETS1, ETV3, EPS8L2, ERO1A, EPHB3, ETV1, EVI2B, ESR2, ELP4, ERRFI1, EVPL, EMC9, EPSTI1, ERAP1, ERN2, EPG5, EVI2A, ERO1B, ETFBKMT, EMSY, ERN1, EPHB4, ENTPD3, EMP2, ELOVL7, EPB41, ETF1, ERG, ELL, ESPNL, EMCN, ERI2, ESM1, ETV3L, EREG, ENPP6, ELANE, ESYT3, EPHX2

Column: ao3c10313_si_001.pdf-17-EXD3
Genes (43): FAM13C, FAM174A, FANCE, NALF2, FAM219A, FANCF, FAM50B, EXT1, FAS, FAM124B, FAM117A, FAAH2, GARIN5B, FAM53A, FAM86B1, FAM161A, FAM227A, FANCL, FAM3B, FAM221B, FAM110C, FAM227B, EEIG2, FAM78B, GARIN5A, FAM171A2, FAM217B, FAM181B, FAM133A, ATOSA, FAM186B, EXPH5, FAM107B, SACK1B, FAM177A1, FAM124A, HYCC1, FAM78A, EEIG1, FAM185A, F2, EXTL1, FAM110B

Column: ao3c10313_si_001.pdf-18-FAXDC2
Genes (43): FGF1, FBXO15, FKBP14, FCRLA, FLT1, FBLN5, FBXL7, FEM1C, FLYWCH1, FKBP1A, FCAMR, FBXO32, FIGN, FBXO42, FGF13, FCER1G, FBXW11, FGF10, FEM1B, FCMR, FHL1, FER, FBXL2, FGF2, FES, FBLIM1, FBXO39, FBXO10, FBXO17, FBRS, FHL3, FILIP1, FGR, FLVCR2, FHOD1, FCN2, FLRT3, FBXL14, FDXR, FLT3LG, FHAD1, FGFR2, FHL2

Column: ao3c10313_si_001.pdf-19-FMN2
Genes (43): GABRR2, FTH1, FMNL1, FZD8, FOXF2, GAB1, GABPB1, FMNL3, FPGT, FMO2, FSTL4, FRMPD3, FOCAD, FZD2, FOXJ3, FOXO3, FSCN2, FOXP1, FOXF1, FZD4, FN3K, FOXO1, FRMD4A, FZD10, FOXP2, POFUT3, FYN, GADD45B, FRMD4B, FRMD5, FOXA2, FRY, G3BP1, FSD2, FOXQ1, FOXP4, GALNT4, FSIP2, FRMD8, FXR2, FOS, FMNL2, GALM

Column: ao3c10313_si_001.pdf-20-GALNT9
Genes (43): GLIS3, GDPD3, GFOD1, GIPC3, GLIS2, GDPD1, GAS1, GATM, GAS2L1, GATB, GARNL3, GCNT1, GDF7, GFAP, GIMAP8, GJD3, GEMIN8, GLP2R, GDF6, GCH1, GBE1, GK, GEM, GBP3, GCC1, GIP, GJB2, GLI2, GALR1, GBGT1, GBP1, GCLM, GCC2, GLI3, GDPD5, GCK, GBP2, GIMAP2, GLIS1, GCNT3, GBP5, GATA2, GDF1

Column: ao3c10313_si_001.pdf-21-GLTP
Genes (43): GPAM, GNA12, GRAMD1A, GNE, GPRC5C, GSC, GMEB1, GP1BA, GREM2, GPRC5A, GPR132, GMNC, GPR84, CMKLR2, GRPEL1, GRAMD4, GPR68, GPR160, GNG4, GOLT1B, GPC4, GPR158, GPR146, GRAMD1B, GPSM2, GPD1L, GPR78, GPR37L1, GMNN, GPR19, GPC3, GRB2, GP5, GNL3, GRB7, GPBP1, GOLGA5, GREB1L, GPR161, GPR156, GMPPB, GRB14, GRID2IP

Column: ao3c10313_si_001.pdf-22-GSDMC
Genes (43): HDX, GTPBP3, HDHD3, HDC, GYG2, HDAC11, HID1, HCCS, GTPBP2, HAND1, HDAC9, HEYL, GSK3A, HDAC5, HAS2, GUCY1A2, GUCY2F, HBP1, HERPUD1, GUCD1, HDGF, HAS1, HEY2, HERC6, GTPBP1, HDAC7, HELZ2, HECW1, GSPT1, GTF2B, GSG1L, HAS3, HAUS5, HIBCH, GYS1, HBEGF, GYPE, HHEX, HECW2, GTF2A1L, GYPC, HILPDA, HEPHL1

Column: ao3c10313_si_001.pdf-23-HIP1R
Genes (43): HS3ST1, HOXD8, HOOK2, HSD11B1L, HOXD13, HSD17B11, HMOX1, HIVEP3, HIPK2, HSDL1, HSBP1L1, HORMAD1, HOOK1, HIVEP2, HPS3, HOXC8, HK2, HSD17B3, HOXC4, HOXA13, HIPK1, HS1BP3, HSD17B2, HOMER1, HOXC5, HMGCR, HOPX, HOXA2, HR, HOXC10, HOGA1, HS6ST1, HOXA1, HRCT1, HIVEP1, HOXA9, HNRNPR, HS3ST3B1, HMGCS1, HOXA10, HOXA11, HOXA5, HSD17B6

Column: ao3c10313_si_001.pdf-24-HSFX1
Genes (43): IER3, IFIT3, ICAM1, IDO2, IGSF1, IER5L, IGSF9B, IFIT2, HTR2A, ID1, IFI44, IFNAR1, IFT172, HSPB7, IFIH1, ID4, IKBKB, IGSF10, IFT88, IFI35, HSPB2, IFIT1, HSPB8, ICOSLG, HSPA13, IFNAR2, HSPA1L, HSPB3, HTR1B, HSPA5, IER5, IGSF11, IBSP, IER3IP1, IKZF1, IDO1, IFI16, IBTK, IFFO1, HYOU1, IFNGR2, ICAM4, IFNGR1

Column: ao3c10313_si_001.pdf-25-IL10
Genes (43): IL10RB, IL2RA, INPP4B, IL36A, IL1B, IL36RN, IL17REL, IL1R1, INSIG2, IMPA2, IL33, IL20, IL17C, IL37, IMMP1L, INSIG1, IL36G, ING5, ILF2, IL4I1, INHBB, IL4R, IL19, IL22RA1, IL17RB, INSL4, IL34, IL20RA, IL33R, IL24, INHBA, IL18, IL15RA, INPP5A, IL10RA, INSC, IL1A, IL18R1, IL23A, ING1, INMT, IL32, IL6ST

Column: ao3c10313_si_001.pdf-26-INTS6L
Genes (43): ITGB7, JARID2, JRK, ITGA1, IPMK, KAT2A, ITGB3, ISG20, IRGQ, KALRN, JMJD6, KANK2, JAM2, INTS7, ITPR3, IQGAP1, INTU, IRF2BPL, KANTR, ISM1, JAK1, JMY, KANK4, KATNAL2, ISG15, IYD, KAT14, IRAK2, KBTBD7, IRF8, KAZALD1, IRF4, JUN, KBTBD8, KCNA4, KBTBD3, ITGB8, ITPRIPL1, IRF1, JAKMIP3, JAG2, ITPRIP, IQSEC1

Column: ao3c10313_si_001.pdf-27-KCNB1
Genes (43): KCTD9, KCNS1, KIAA0586, KIF13B, KDM6A, KLF15, KDR, KDM6B, KCNQ5, KLHDC9, KLC2, KCNK3, KCTD2, KCTD1, KCNK5, KCNK1, KDM7A, KCTD7, KLHDC8B, KCNE4, KIF20A, KIAA1217, KIAA1614, KIF7, KCNC4, KLF5, KLF2, KIAA0513, KLF17, KLF7, KLHL17, KIAA0040, KCNMB1, KCNN3, KLHL30, KLHL3, KIAA1549, KIF26A, KCTD5, KCND2, KIAA0825, KCNE5, KLHL15

Column: ao3c10313_si_001.pdf-28-KLHL34
Genes (43): KRT75, LDLRAD2, LARP6, KMT2E, KSR1, LCN2, KLHL7, KRT80, KLHL38, KRABD2, LAMC2, L3MBTL3, LDHD, LCP2, LDAH, KLHL4, LASP1, L3MBTL1, LAD1, L3MBTL4, KREMEN1, LCT, LBX2, KPNA2, LDB1, LDLR, L1CAM, KLKB1, KYAT1, LACTB2, KNOP1, LCA5, L2HGDH, LACC1, LDLRAD4, KRT6B, LAMB3, KY, KNDC1, KMO, KLRG1, LBH, KYNU

Column: ao3c10313_si_001.pdf-29-LDLRAP1
Genes (43): LMO1, LIPN, LMOD3, SMIM45, LGI2, LMOD1, LRIG3, LIF, LMX1B, LIPK, LHX5, LIAS, LPAR4, LRRC15, LIPG, LPAR1, LRRC32, LRRC2, LPXN, LRFN2, LRP1B, LPL, LITAF, LMNTD1, LNX2, LMTK3, LIPH, LGSN, LPAR5, LRP12, LRRC20, LRRC34, LEF1, LMO7, LIMA1, LETM2, LHX9, LRCH1, LRIG1, LHX4, LRRC25, LRFN5, LNX1

Column: ao3c10313_si_001.pdf-30-LRRC49
Genes (43): LYPD3, LYPLAL1, LYRM4, LZTS1, MAK, LRRC61, LSP1, MACC1, LYN, MAGOH, LRRC8D, LURAP1L, LZTS3, MAGI1, MAFK, MAML3, MALL, LXN, MAG, MAFF, MADCAM1, MAGI3, LRRC8C, MAF, MALRD1, MAGEE1, LRRN3, MAFG, DNAAF11, MAFB, LYPD1, LSS, LRRC9, LYSMD3, LYVE1, MAFA, LRRTM2, MAGI2, LYPD6B, LRRC66, LYL1, MAML2, LYRM7

Column: ao3c10313_si_001.pdf-31-MAMLD1
Genes (43): MBOAT4, MAP4K3, MAPK6, MDFI, MAT2B, MCL1, MAP3K8, MCTP2, MCC, MAST4, MAP3K7CL, MAP3K12, MANF, MATN4, MB, MAN1C1, MAP7D3, MAP1A, MARK3, MAX, MAST3, MAPRE3, MAP4K4, MAP2K6, MAP3K5, MASP2, MAT2A, MARCKS, MCTP1, MARCKSL1, MCOLN2, MAP3K6, MCMDC2, MAP2, MAOB, MAP3K14, MAP2K1, MB21D2, MAPK8, MBNL2, MAN1A1, MAPKBP1, MAMSTR

Column: ao3c10313_si_001.pdf-32-MDM1
Genes (43): MID1, MITF, MEIS2, MIPOL1, MED20, METTL5, MGME1, MEX3C, MEFV, MLXIPL, MMP1, MEX3A, MKS1, MIS12, SLC68A1, MESP1, MIPEP, MESP2, MGLL, MED12L, METRNL, MIOS, MMADHC, MEX3B, MGAT1, MFAP3L, MMP12, MEI1, MMP25, MFSD2A, MGAT2, SLC60A1, MED10, METAP1D, MLLT1, MGAT4C, MEF2C, METAP1, MIF, MMP3, MIDN, MMP10, MEGF10

Column: ao3c10313_si_001.pdf-33-MMP8
Genes (43): MT1H, MTMR7, MTMR8, MTA3, MSRB1, MTUS1, MRGPRX3, MPP7, MMP9, MT1G, MTSS1, MSH2, MOB3B, MSANTD1, MVD, MREG, MRAP2, MSI2, MUC13, MT1E, MTRF1, MRI1, MROH9, MORC3, MT1M, MRPS24, MT1X, MT2A, MSTN, MSANTD3, MPHOSPH6, MPPE1, MPP2, MPZL1, MRGPRF, MTCL1, MTF1, MTFP1, MVB12B, MSTO1, MOB3C, MTHFD2, MRAS

Column: ao3c10313_si_001.pdf-34-MVK
Genes (43): MXD1, MX1, NBPF14, NBN, NAV2, NAB1, NAP1L3, NCOA7, NCEH1, NARS2, MYCL, MYCBPAP, NBPF19, MYBPHL, NDEL1, MYPN, MYLK3, NCR3LG1, MYO10, NAT2, NAV3, NAIP, MYCT1, NAMPT, NCCRP1, MYL4, NCOA2, NBEAL2, NDP, NAT14, N4BP3, NAPSA, NAA40, HEMK2, NAALADL1, NCMAP, MX2, MYBPH, MYO5B, N4BP2L1, MYOM3, MYO7B, MYBL1

Column: ao3c10313_si_001.pdf-35-NDRG1
Genes (43): NFE2L2, NET1, NEIL1, NLN, NLRP3, NFKB2, NOS1AP, NFKBID, NMT2, NOL4L, NEK6, NEDD4L, NGF, NHLRC3, NEXN, NHSL2, NMBR, NKX3-2, NDRG4, NIPAL4, NIPAL1, NOCT, NFYB, NFKBIA, NOD1, NFIL3, NKX2-5, NGLY1, NEUROG2, NEFM, NEK11, NDUFV2, NDRG3, NIPSNAP1, NIPA1, NFIA, NFKBIB, NMI, NOD2, NKAIN3, NECTIN1, NOL4, NKX3-1

Column: ao3c10313_si_001.pdf-36-NOS2
Genes (43): NUDT10, NPNT, NRP2, NPY1R, NXF1, NR4A3, NXPH3, NOX4, NPR3, NUBPL, NPPC, NOVA1, NXNL2, NPAS2, NPHP1, NXPH2, NPAS1, NR3C2, NYAP1, NR3C1, NUMB, NUAK2, NYNRIN, NREP, NOXA1, NR2F6, NUP188, OAS1, OAF, NUDT13, NRAP, NT5M, NUDT6, NSUN6, NUDT4, NUAK1, NTF4, NSL1, NTN5, NUDT12, NUB1, NR4A1, NR4A2

Column: ao3c10313_si_001.pdf-37-OAS2
Genes (43): OGFRL1, PANX1, PARD6G, PARM1, PAPPA, PACSIN2, OLR1, OPRL1, P3H2, PACSIN3, OVCH1, PAFAH2, OAZ2, PALMD, PASK, PALM3, OTUD4, P2RY2, ORAI3, OPTN, OR5B21, PACSIN1, PARP8, PANX2, PATL1, OBSCN, OSGIN2, PABPC4L, PAG1, PANK3, PAIP2, OCSTAMP, OGFR, OSR1, OAS3, PATE2, PAPSS2, OCM, OASL, PALLD, PAN2, OMA1, PARP12

Column: ao3c10313_si_001.pdf-38-PAWR
Genes (43): PER1, PDZRN3, PDE5A, PDPN, PEAR1, PDCD2L, PFKFB4, PCDH17, PGM3, PCYT1B, PAX5, PDZK1IP1, PDZD7, PCSK4, PDE4D, PELI1, PELO, PDGFRA, PDHX, PCDH18, PDE7B, PBX1, PGM2L1, PAX8, PCDH20, PHACTR1, PDE4A, PDGFRB, PDK1, PDE4B, PDE7A, PFKFB3, PDLIM2, PDLIM4, PFN4, PDE8A, PEX11A, PHF24, PDGFB, PER3, PAX9, PDCD5, PDE10A

Column: ao3c10313_si_001.pdf-39-PHF8
Genes (43): PIGA, PLA1A, PLIN4, PHOSPHO2, PI4K2B, PLA2G4A, PILRA, PIK3R3, PIM3, PITPNC1, PLEKHA7, PLCE1, PI4KB, PITX1, PHLDA1, PI3, PIGV, PLEKHF1, PIM2, PLEKHA3, PIGZ, PLK3, PLEKHA6, PLD6, PLCG1, PLEKHA8, PIM1, PIK3AP1, PLEKHG5, PLEKHG2, PLAU, PLD1, PLEKHG3, PLEKHG4, PIAS3, PIGM, PITPNM2, PLK2, PIF1, PIK3CD, PHLDA3, PIK3R5, PHLDB1

Column: ao3c10313_si_001.pdf-40-PLOD2
Genes (42): PPP1R13L, POLH, PNPLA8, PPARGC1B, POTEC, PPIF, PPP1R12B, PMP2, POU3F2, POU3F1, PPP2CA, POMGNT2, PNRC1, POU6F2, POMP, PPP1R15B, PLPP3, PNP, PPP2CB, PNPLA3, POU5F1B, PPFIBP2, PPP1R3B, PPP1R9B, POMZP3, POU2F2, PNRC2, PPM1L, POPDC2, POLR3D, PODXL, PPP1R15A, POU5F1, POM121, GALNT4, PPCDC, PML, PPL, PPM1H, PMAIP1, PLXND1, PPME1

Column: ao3c10313_si_001.pdf-41-PPP2R3C
Genes (43): PPTC7, PSMB10, PRCD, PPP2R5B, PRKAB2, PRIMPOL, PRELID3A, PSD3, PRIM2, PRPF3, PROM2, PROC, PRR12, PRDX6, PSEN1, PRKD1, PRX, PRRX1, PRRG4, PSCA, PRRT2, PROCA1, PPP4R4, PSD2, PSD4, PPP3CC, PRICKLE1, PRDM16, PSMA3, PSMA6, PRR5L, PREX1, PRLR, PRMT7, PRIM1, PRPF40B, PRSS16, PRRC2C, PRPS1, PRKAG3, PRDM1, PREX2, PRPF39

Column: ao3c10313_si_001.pdf-42-PSMB3
Genes (43): PTGS2, PTGES, PTTG2, PYGO2, PTGS1, PTER, RAB21, PYY, PXK, PSPH, PSME2, PWWP2B, RAB30, PSTPIP1, PTPN22, PTGFR, PTPN13, PTCD2, PTPN1, PSRC1, PYROXD2, PSTPIP2, PTH1R, PTGER2, RAB23, PXYLP1, QSOX1, PTPN12, PTPRU, PTX3, PTPN2, RAB20, PSMD12, PTP4A1, RAB11FIP1, PTPN4, PSMD11, PTCH2, RAB29, PXMP4, PTCHD1, PSME1, PTPRE

Column: ao3c10313_si_001.pdf-43-RAB3D
Genes (43): RCAN1, RBM7, RASA2, RAI14, RASSF3, RARB, RASD1, RAD52, RBM24, RBM17, RALGAPA2, RASGEF1B, RAB7B, RAC2, RANBP6, RBM47, RASAL2, RC3H2, RARRES1, RASSF8, RAPGEF5, RABGEF1, RARG, RAB5A, RARA, RAP2C, RAP2B, RAB3IL1, RCOR2, RBBP8, RAB8B, RASSF5, RB1CC1, RC3H1, RCBTB1, RAPGEF2, RAB3IP, RABGAP1, RASSF6, RBMS2, RAET1E, RBM43, RABL2A

Column: ao3c10313_si_001.pdf-44-RCOR3
Genes (43): RDH10, RFPL4B, RGMA, RHBDL3, RCVRN, REEP1, RHBDF2, RGS16, RFX3, RGL1, RHOU, RERG, RIPK4, RCSD1, REL, RECQL5, RHOQ, RIN1, RILPL2, RFFL, RIOK3, RGS10, RIMKLA, RFX8, RHOG, RHOBTB3, RELA, RFX5, RHOF, RNASEL, RELB, RHOBTB1, RITA1, RHOB, RHCG, RDH16, RELT, RHOBTB2, RICTOR, RLF, RIPK2, RFXAP, RMI1

Column: ao3c10313_si_001.pdf-45-RND1
Genes (43): RTN4RL1, RNF170, RNF114, RNF217, RUNX1T1, RP1L1, RNF175, RNMT, RUSC1, RND3, RNF148, RRAS2, RNLS, RPS6KA3, RXFP1, RXRA, RORB, RNF126, RSPO3, RUNX1, RSAD2, RUFY3, RTKN2, RNF144B, ROS1, ROBO1, RNF112, RSAD1, RNF19B, ROR1, RTN4IP1, RNF133, RNF145, RORC, RSPO2, RTTN, RPTN, RUNX2, RTKN, RNF4, RRAD, RSPO1, RPGRIP1L

Column: ao3c10313_si_001.pdf-46-S100A11
Genes (43): SERPINB9, SERPINA9, SEPSECS, SECISBP2L, SEMA6C, SEC23B, SEMA4F, SEMA4D, SEL1L, S100A9, SEMA3C, SDK1, SERPINB3, SEC24A, SCAF4, SEMA4A, SCUBE2, SCX, SERPINB4, SAMD4A, SELE, SCRIB, SAMD11, SAMD1, SDF2L1, SEC61G, SAMD4B, SEC16B, SEMA4G, SERPINA3, SERPINB7, SDC4, SAV1, SAMD3, SAPCD2, SALL4, SERPINB2, SAMD12, SAMD8, SDR16C5, SCFD2, SERPINA12, SATB2

Column: ao3c10313_si_001.pdf-47-SERPIND1
Genes (43): SIX1, SIK1, SIX2, SIPA1L1, SETMAR, SH3BGRL2, SHQ1, SH3BGR, SERPINE1, SGMS2, SERPINE2, SH3RF3, SKIDA1, SETBP1, SFMBT2, SIRT5, SH3BP4, SHC4, SIRPB1, SKI, SFXN5, SIK2, SH2D1B, SHROOM2, SH3PXD2B, SGMS1, SLA2, SETX, SETDB2, SIRPB2, SGPP2, SH3BP5, SGK1, SERPINF2, SIRT3, SGPL1, SH3D19, SIAH2, SGK2, SH3TC2, SLAMF8, SFXN3, SH3TC1

Column: ao3c10313_si_001.pdf-48-SLC11A2
Genes (43): SLC16A14, SLC25A28, SLC22A1, SLC19A1, SLC35G1, SLC16A13, SLC33A1, SLC1A2, SLC22A23, SLC16A6, SLC40A1, SLC30A1, SLC22A2, SLC41A2, SLC16A2, SLC38A4, SLC35A1, SLC19A2, SLC16A7, SLC15A3, SLC2A3, SLC38A6, SLC2A1, SLC37A2, SLC36A4, SLC39A14, SLC26A7, SLC16A5, SLC25A27, SLC25A20, SLC27A1, SLC26A2, SLC30A4, SLC38A3, SLC14A1, SLC29A2, SLC2A6, SLC19A3, SLC39A8, SLC17A7, SLC26A9, SLC28A3, SLC37A1

Column: ao3c10313_si_001.pdf-49-SLC43A1
Genes (43): SLC4A4, SLC43A3, SLC43A2, SMOX, SLC51A, SLX4, SLF2, SLFN5, SLC5A9, SMAP2, SLC6A7, SLC7A11, SLC9A4, SLITRK6, SLC7A5, SMN1, SMARCD2, SMIM8, SLPI, SLX4IP, SMURF2, NHERF2, SNAI1, SMIM10L1, SLC8A1, SLC6A2, SMARCB1, SMIM3, SLC8A3, SLIT2, SMIM10L2B, SLCO3A1, SLC46A1, SMARCA2, SMIM11, SMO, SLC45A3, SMYD4, SMAD6, SLCO5A1, SLC7A1, SLC7A2, SLCO4A1

Column: ao3c10313_si_001.pdf-50-SNAI2
Genes (43): SNAI3, SP100, SORBS2, SPTAN1, SOWAHB, SNX32, SPDYE5, SPDYE1, SOHLH2, SPRY1, SNX30, SPIRE2, SOX12, SOX6, SORBS1, SOX30, SOX7, SPSB4, SNX18, SOX8, SPATA9, SPEG, AFG2B, SPATA4, SPI1, SPAG1, SNRNP27, SOX11, SPIB, SNPH, SOCS6, SPINK13, SNED1, SPCS2, SPATA45, SPAG9, SNIP1, SOD2, SPINK6, SNRPA1, SNTB1, SOX5, SPIN2A

Column: ao3c10313_si_001.pdf-51-SRD5A3
Genes (43): SRRM3, STK36, STK32A, STK40, SSTR2, STARD4, SSBP4, SRSF12, STARD5, SRGN, STAC, STAR, STK26, SRL, STPG2, STARD10, STON1, ST3GAL4, STEAP2, STOML1, STC2, STC1, SSTR5, STOX2, STK38L, SRGAP2, SRP19, SRP54, SSBP3, STK17B, SSH2, ST6GAL2, STAT5A, STK4, STARD13, SRGAP3, SRPK1, STEAP1, STPG1, ST3GAL1, STK10, STMN4, STARD9

Column: ao3c10313_si_001.pdf-52-STX10
Genes (43): TAB1, TAB2, SUGCT, TBC1D13, TAS2R4, STX4, SULT1C3, TAS1R1, SYTL4, TBC1D24, TASP1, SYVN1, STX5, STX11, TBC1D19, STXBP4, TANGO6, SYNM, TBC1D22B, TANC2, TAF15, SYTL2, TAC1, SYTL1, SUPT20HL1, SULT1C4, SYDE2, TBC1D2, SYTL3, SUPT20HL2, SYNDIG1, SYT15, TARBP1, TAS2R3, SYT13, SYNE1, SUCO, SYNDIG1L, TAS2R5, TAB3, SUFU, SUSD6, SYNE3

Column: ao3c10313_si_001.pdf-53-TBC1D32
Genes (43): TFPI2, TBC1D8, TIFA, THEM6, TIGD1, TESMIN, TDP2, TBC1D4, THADA, TFDP2, TIGD5, THNSL1, TES, TCEANC2, TEX9, TEX15, TFG, TBC1D7, TEX38, TFAP2A, TERF2IP, TCAIM, THAP2, TBK1, TBC1D9, TFPI, TDRD6, TIAM1, TFAP4, TBX15, TBL1XR1, THSD7B, THUMPD2, THRA, THEM4, TET3, TGFB2, TFRC, TCEA3, TBX3, THYN1, TIAM2, THAP8

Column: ao3c10313_si_001.pdf-54-TJP2
Genes (43): TLR2, TMEM144, TMEM171, TMEM217, TMEM170A, TLE1, TMEM254, TMEM74, TMEM200A, TMEM117, TMEM26, TLE6, TMEM37, TMEM63A, TMEM218, TMEM53, CDC50B, TMEM266, TLCD1, TMEM119, TMF1, TLDC2, TMEM121, TM4SF1, TMEM8B, TMEM132A, TMEM38A, TMEM63B, TLR5, TLE3, TMEM209, TMCO4, TMEM80, TMEM200B, TMEM165, TMED5, TMEM51, TMEM150C, TLR9, TMEM88, TLR4, TMCO6, TMEM192

Column: ao3c10313_si_001.pdf-55-TMOD3
Genes (43): TRABD2B, TNFRSF21, TNFRSF1B, TNFRSF18, TNFSF15, TNFRSF4, TNFRSF25, TOR3A, TP63, TPH1, TNN, TRAF3, TOP1, TNRC6B, TRAK1, TOX, TNFSF18, TNFAIP8, TNS2, TNFRSF10B, TRAF2, TRAM1L1, TP53BP2, TPBGL, TMTC1, TIPE1, TP53INP1, CNOT12, TNK2, TRABD2A, TNFRSF11B, TNS3, TNFAIP6, TNFAIP1, TNIP1, TNIP2, TNFRSF8, TP53AIP1, TRAF1, TIPE3, TNNT2, TNK1, TNIP3

Column: ao3c10313_si_001.pdf-56-TRAM2
Genes (43): TRPA1, TRPV1, TTLL9, TWIST2, UACA, TRIM25, TTLL1, TRIP6, TSPAN5, TRIM46, TRMT5, TSPAN12, TUBG2, TTC21A, TUBB3, TRIB1, TTC5, TTC39B, TSHZ2, UAP1, TSPAN15, TWIST1, TREM1, TXNIP, TRIP10, TRPC6, TXNRD1, TYW1, TSPAN32, TTC12, TUBB2A, TRIM6, TSPAN9, TRIM7, TSNARE1, TSC22D3, TSPOAP1, TRIM59, TSPYL2, TRPS1, TRIM65, TXN, TSHZ1

Column: ao3c10313_si_001.pdf-57-UAP1L1
Genes (43): USP46, VASN, USP42, UTS2, UBE2B, USP37, VEGFA, VCAM1, UNG, VCP, USP43, USP54, UFM1, USP30, UPB1, UBC, USP13, UBE2QL1, UBE2Z, UCN2, VDR, VASH1, UBE2E1, UBE2J1, UBB, VAMP7, UROC1, USP11, UGP2, USP36, UBALD2, UPK3B, UBASH3A, UNC13A, URGCP, UTRN, VGLL2, VANGL2, USP53, UBL4A, UBE3D, VASH2, UBA6

Column: ao3c10313_si_001.pdf-58-VGLL3
Genes (43): WLS, VSTM4, WFIKKN1, WWP2, WBP2NL, VSTM2A, WNT5B, WDR17, WDR31, WNT2, WIPF3, WNT7B, WSB1, WWC1, WFDC10B, WNT1, XKR5, WNT10A, WDR11, VPS50, XAGE3, WHRN, WHAMM, WIPI1, VSNL1, WTIP, YES1, VSIG10, VPS13C, WDCP, VPS26B, WTAP, XKR8, WEE1, VPS13A, VNN1, VPS45, XIRP1, WDR45B, VWA8, WDR49, WNT5A, XYLB

Column: ao3c10313_si_001.pdf-59-YIPF7
Genes (42): ZFP2, ZCCHC24, ZC3H12A, ZFX, ZMAT1, ZDBF2, YWHAE, YPEL3, ZFP36L1, ZFPM2, ZEB1, ZC3H8, ZBTB21, ZBTB5, ZBTB32, ZC3HAV1, ZBTB10, PTGR3, ZMYM1, ZHX3, ZBTB49, ZBED3, ZDHHC14, ZFYVE21, ZEB2, ZC4H2, ZFAND2B, ZFYVE28, ZFP69, ZKSCAN4, ZIC2, ZBTB16, ZMIZ1, ZCCHC4, YRDC, ZMAT4, ZC3H12C, ZBTB25, ZHX2, ZCCHC14, ZFP91, ZFP69B

Column: ao3c10313_si_001.pdf-60-ZMYM3
Genes (42): ZNF239, ZNF528, ZNF205, ZNF454, ZNF470, ZNF397, ZNF285, ZNF391, ZNF488, ZNF334, ZNF33B, ZNF362, ZNF135, ZNF572, ZNF483, ZNF385A, ZNF385B, ZNF287, ZNF563, ZNF177, ZNF385D, ZNF493, ZNF24, ZNF280D, ZNF432, ZNF485, ZNF540, ZNF577, ZNF519, ZNF518A, ZNF429, ZNF157, ZNF233, ZNF559, ZMYND15, ZNF441, ZNF273, ZNF18, ZNF491, ZNF521, ZNF366, ZNF30

Column: ao3c10313_si_001.pdf-61-ZNF589
Genes (36): ZNF648, ZNF703, ZNFX1, ZNF667, ZNF662, ZNRF1, ZNF704, ZNF763, ZRANB3, ZSCAN23, ZNF710, ZNF836, ZNF766, ZNF74, ZSWIM4, ZNF594, ZNF608, ZNF665, ZNF711, ZNF717, ZNF846, ZNF697, ZNF684, ZNF841, ZNF69, ZNF835, ZNF850, ZNF792, ZSWIM6, ZNF727, ZSWIM5, ZNF793, ZNF821, ZNF799, ZNF738, ZNF737
